Paper: PMC12381304 (part 2 of 4)
Gene lists read by software from the paper's tables and supplementary files (Rummagene). Names were converted to human gene symbols, whatever the organism studied; row order is not kept.

Column: 41467_2025_63299_MOESM7_ESM.xlsx-PBS_sQTL-Unnamed_1
Genes (2184): GCLM, PLA2G12A, ZNF18, ANKDD1A, CD320, STING1, CDH23, IVD, TVP23C, LINS1, THNSL2, SRBD1, COL11A2, IDI1, CPLANE2, CWC27, ITPA, ZNF7, BRI3, SGCE, MRPL11, PILRB, OSBPL5, KIAA1191, MT1G, IFI44L, HELQ, IFTAP, TSLIG1, EIF4E2, LOXL4, GABRB1, MALRD1, DENND11, LGMN, C9orf78, RRBP1, CPNE3, GHR, AGPAT1, TWSG1, TMEM220, CUL9, PSMG1, TPRKB, ZNF121, CHLSN, MICA, CFAP44, IPO4, ABI1, ZNF138, STAT6, TMEM128, ZNF264, PIGL, FAM47E, TEP1, SS18, ZNF665, ZNF273, SCRN3, AIG1, ZNF793, SLC9B2, TBC1D5, CBS, NDUFA12, MRPL37, COL10A1, LXN, ZNF33A, PSPC1, PRG4, CRLS1, IL17RC, FIP1L1, SH3BGR, ANKRD16, CDK12, ACOT2, ZDHHC12, L3HYPDH, LPAR1, NME4, SCMH1, TUBB6, CRLF3, ZBTB20, PACC1, AK9, ARHGEF35, PSMD13, FKBP11, TBL1XR1, BDP1, RBBP5, FTO, ATP8B4, NUDT14, MEGF10, NMRAL1, BTN3A1, PDPR, CAP1, EEF1AKMT1, EPSTI1, TTC21B, DCAF5, FAM20A, ZNF438, CAPS2, FAM107B, CCDC82, BFAR, DPH3, ANKRD10, SFXN3, SRP54, PBX3, P2RX4, TFCP2, BUD31, ALDOC, ARL14EP, HNMT, HIBADH, GFPT2, ZNF568, TRPS1, FARSB, UGP2, FLOT2, ACLY, COPZ2, RAB3GAP1, PPP2R5E, DYNC2I1, RETREG1, MKNK1, EIF2AK4, AP3M1, KLHL24, KRI1, MAN2B2, DOCK5, FGGY, MCM3AP, SEH1L, AHNAK2, MAST2, SLC66A3, LGALS8, IQCB1, PPFIBP2, GCAT, ALPK3, NOD1, SIMC1, SPATA9, CSGALNACT1, RSU1, NARS2, ARL17A, THBS4, SUN1, SYNC, WHAMM, C10orf143, IBTK, PIWIL2, SEPTIN10, RUFY3, ZNF354A, CNDP2, PRPSAP1, NT5DC3, ARHGEF39, PIGC, IFT172, FKTN, ZDHHC4, WAC, DIDO1, FBXL12, CAMK2D, ZNF133, STON1-GTF2A1L, CAPRIN2, AMPD3, MAP3K20, NUPR1, RER1, LY75, TNK1, RCN3, NREP, WASHC3, TRIM66, UNK, NQO2, RMDN2, FOCAD, MCTP2, EIF2D, STAU1, MST1, BTN2A1, IFI44, SFXN4, S100A1, MED17, LIPA, EIF4ENIF1, TRIM26, NOC2L, ITPRIPL1, ZNF391, PHYHD1, PLA2R1, MIX23, LHX4, MTA2, NBPF12, RPS6KB2, HIVEP2, SMOC1, FBXO42, MLX, DHRS4L2, CNN2, PER1, GNPAT, PPT1, TNFRSF1A, FER, ZMYND12, FAM114A1, CCSER2, KIF3A, ZNF561, SLC25A51, MYO15B, MTHFS, PIGQ, CYP20A1, CFH, BMERB1, ACYP2, YIPF1, PACSIN3, PRMT1, CCNY, RBPMS, RSPRY1, POLR3F, VPS11, GALNT8, SLC25A44, ABCF2, ABCE1, EPG5, CBR4, RHOC, DDX60L, ELF2, TBC1D20, SLC25A32, WARS1, MZT2A, TRDMT1, TVP23C-CDRT4, MARCHF8, DCAF1, NSUN2, LRP12, DR1, LOXL1, HSPBAP1, ANXA6, SLU7, BRAF, BLZF1, GCKR, TRMT61B, MLKL, FGD5, SULT1C4, VHL, GTF3A, YES1, METTL13, CD8B, ODF2L, RNF31, POC1B, ZSWIM7, ZNF177, MRPL51, SMPD1, ZNF528, MAN2C1, SLC39A11, PLAC9, DDR1, LSS, TTC23, YWHAH, ACSS2, NUP42, PPFIA4, MAPRE1, IL17RB, USP40, RPS2, APLP2, ATP6V0A2, PCMTD2, COQ7, SULT1A1, EFCAB11, NUP88, ANG, SDHAF2, TSGA10, UBE3B, SH3BP2, EOGT, GUF1, ASPH, TBCE, POLL, TM2D1, ARSB, VPS37A, MTERF4, CLCC1, TOPBP1, DEMA1, LEPROT, IDUA, ZNF223, DBI, WDR11, MUC1, SKA2, CEBPG, NOL8, TLR1, NIPSNAP2, PRMT7, RNF24, OSGEP, PI4KA, TTC21A, PRKD1, DMTF1, MRPL40, NUP50, TULP3, ZNF320, FKRP, FAM221A, PRH1, DHRS1, COMMD2, GLRX, SLC9A8, SRP9, PHACTR2, FNTB, HLA-DPB1, CLIC6, EFCAB13, POLD2, IRF3, FAM185A, IFT88, SRGAP2C, MRPL18, DNAJC21, C2, ITGB3BP, ERG, LSM14B, AKIP1, PUS3, NMD3, PDK1, ELOVL5, NME7, ARMH4, DDAH1, CFDP1, RPLP2, BOC, B4GALT4, TPD52L1, RPL9, ITGB1BP1, CEP63, KCNK15, PSMA4, TRMT1, HLA-DRB1, PKP4, C1QTNF6, FRA10AC1, PHC2, UQCRB, ADD1, STARD3NL, LZIC, BDKRB2, TEFM, LMCD1, LSM2, KMT2C, EBF1, ZFYVE27, ZNF585B, CCDC159, LITAF, TRIP4, BPHL, NBN, MRPL43, SULF2, PVR, PLAAT3, NDUFA10, EXOG, CDKL1, LIMCH1, SNX4, ATP9B, CARD8, AKT3, CAMK2G, LARP1B, HLA-DQB1, GLT8D1, ENGASE, DDHD2, NENF, CLEC18A, TAF4B, CLIP4, DCUN1D4, RIPK2, NCAPD2, KIAA0040, DPY19L2, CLINT1, ATOSA, ARL6IP4, CLHC1, RNF212, NMRK1, TLK1, UQCRH, VOPP1, TP53I13, SLC16A9, TCAF1, CPNE1, CMC2, THBS2, CASKIN2, SENP7, RHBDF2, LSM6, MRPL27, FBXW8, FGF11, SPATA6, CALCOCO2, TRPC4AP, EI24, L3MBTL2, ZNF79, ACAN, IL16, MOK, THOC7, CYP51A1, ZNF226, CLN8, ANTXR1, ENDOV, NCALD, MVK, NUP98, ZBTB35, ZNF155, CD302, NADK2, DPP7, THADA, MRPL9, ABCC5, SEC31B, MAD1L1, GOLGA1, ZBTB48, CACFD1, WIPI2, DLAT, SERPINB1, GABPB2, NIPSNAP3B, POFUT3, NUDT2, LOC114841035, DST, GTF2I, LOC730098, RAP1A, HOXA5, TTC12, HPS4, PIH1D1, ST7L, RCL1, RBL2, PDGFRA, NRG4, MR1, GOLT1B, CAB39L, MKKS, MIOS, NDUFAF1, STK3, EBAG9, PSMG4, RWDD3, PIBF1, TCTN2, NDUFV2, MYO9A, OSBPL10, EEF1AKMT3, STRADA, STEAP1B, FAM227B, CIAO2A, XRCC3, COLGALT2, SYPL1, SOD2, GANC, NID2, CDON, CCDC66, MSANTD3, RPS14, STXBP4, BCAT1, ENPP2, ANKS6, RPLP0, ZFP91, CCDC9, BKGD, GGA3, EXOSC9, PLD3, MMP14, SLC35G2, USP36, ABI3BP, PMS1, BACH2, SLC38A1, CATSPER2, TPRG1, AMACR, IMMP1L, ERC1, CHPF2, PHYH, YIF1A, MEGF8, PPP1CB, VIRMA, CASP8, TAF6, ETAA1, CRELD1, ZDHHC6, PREP, DPP4, POLE4, GTF2H2, XYLT1, NUDT9, LYRM4, ELP3, AMN1, DPY19L3, CRPPA, MRPL30, ACTR1B, FAH, ADCY2, ELMO2, ZBTB25, STBD1, ERAP1, CDK5RAP2, DNAH11, VPS13B, ENTPD5, GNA12, ZNF234, DTX3, ITGA1, RIDA, UBE3A, F11R, ME1, RAP1B, POFUT2, COA6, DMAC2, POLI, SRSF10, CCNB1IP1, TCTN3, ZNF880, CNIH4, LRBA, ADAMTSL3, TMEM255B, EVI2A, SPEF2, ZNF276, RSRP1, ZNG1B, MTRF1L, NDUFS5, TMEM63A, CLCN7, FKBP9, SDCBP2, CASP8AP2, NIBAN2, BLVRA, UBC, BNIP3, PPIG, ZC3HC1, HMGN4, CD46, CDC42SE1, P3H1, RPS9, ADK, SEC16A, ZNF385B, GLT8D2, HLA-A, POM121, C11orf24, CDK7, RPL12, IDH3A, ATL3, IFITM2, POC5, CHURC1, PYROXD2, MEPCE, RPL3, NAAA, COG7, LVRN, TMTC4, KPNA1, UBE2I, OAS1, AXL, ELP2, MEA1, VDR, TMEM141, HFM1, SPOP, TCP11L1, NAP1L4, CTSC, CPQ, SAT2, MMP25, ADAMTS9, BCKDHA, TF, MFF, ZSCAN21, GDI2, MGST2, CGREF1, EBPL, TIMM44, NAA20, IRS2, P4HA2, PCDH9, FAM117A, ZNF589, PLSCR1, TBCD, TC2N, B3GAT3, KLHL5, WSB1, ATP5IF1, HADHB, GUK1, R3HDM2, ZNF346, IHO1, NME6, SEC31A, TRUB1, EIF3C, SPATA6L, RAB29, RNPS1, MUTYH, CHEK1, MLLT1, RNF216, PNPLA8, MITD1, CGNL1, RNF146, DNMT1, GLIPR1, CYBRD1, TRAPPC6B, TMEM177, ARL13B, PDCD5, LZTFL1, NFIX, OGFOD3, PCNX1, PLA2G4C, ETFA, TJP1, BBS2, IL1RAP, AP3S2, NUDT21, TAF1B, PTGR1, GOLGA8B, EXTL2, POMT2, ZNF844, CEP250, ZBTB3, PICALM, ASAH1, TGOLN2, PDGFRB, STK32C, RPL14, CLCN6, BCL2L13, TMEM263, ETS2, IFI16, MRPL32, SLC25A39, ANKRD36, SCFD1, CHMP4C, KIAA0586, RHOT2, SCAPER, ALDH1L2, ACADM, GOLIM4, SPACA9, P3H4, ELK4, ZNF69, MPRIP, GTF3C6, TMEM87B, FXR2, LPP, NTPCR, PHLPP2, GSTO1, FXYD2, MED31, WDR59, PIEZO1, MELTF, HDLBP, ZNF83, SMYD3, NAP1L1, NUMA1, MZF1, DNASE1L3, ZNF385D, SETDB2, ERMP1, NIT1, CHRDL2, SFXN2, STAB1, DDX31, TBC1D17, FURIN, RWDD2B, C1GALT1, ZNF736, CFLAR, C15orf40, TBC1D15, IFITM1, BFSP1, ARL2, HDDC2, KHDC1, PACRGL, AKR1C3, ZNF454, VAMP3, NFRKB, NDUFV3, ERICH1, PRPSAP2, SP110, KMT2E, NCK1, CFAP70, SRGAP1, SLC25A26, DAP3, PIP4P2, HAAO, ANKRD46, GOLGA8N, FRY, STK38L, ERLEC1, MRNIP, SH3TC1, CD59, SCAMP3, ZNF585A, C6orf89, ZNF221, TAMM41, PRKG1, UFM1, ABCB9, PTPA, ZNF302, CLEC18C, EIF5, ZNF615, ZNF334, TESK2, OSER1, SYNE1, NSA2, TSPAN10, PIK3C3, SDK2, WDR31, MRPS27, MDFIC, RMDN1, TCF19, LAMTOR4, ASCC3, DCP1B, PGS1, RPGRIP1L, ZSCAN26, CRTAC1, CPO, ACVR1, ADHFE1, COMMD4, ST3GAL4, MAEA, MMP2, ATM, CFAP410, FANK1, AKR1C2, TCP11L2, HMGN1, PTPRS, LRP8, TLR6, MARK1, GTPBP10, LRRFIP2, SFI1, EMP2, COPB1, GIGYF2, LMBR1, TPGS2, DHRS12, CNOT2, DUSP18, ITGB3, IL6R, SCPEP1, PDIA3, PREPL, HDHD3, ORC4, BAG6, POLR1E, BACC1, NOL10, SEC16B, NOS2, PLXNB2, ACSL1, SIRAL1, PLOD2, ZNF419, ACADVL, FABP3, PASK, SMPDL3A, CCDC91, F5, CCDC141, TGFB3, GBA1, L3MBTL3, C2orf76, RUSC2, ITM2C, PHIP, CASP9, RIN2, ZNF146, PEX2, PLD2, ZNF410, SLCO3A1, TYW1B, PLEKHH2, NR1H3, PDLIM2, EML1, WASF3, DDX39B, ZNF584, MRPS10, C5, CSNK1G1, BCS1L, APIP, ZNF888, ACP6, DNAJB4, GPN1, PACS1, ITGB8, NTAQ1, PLGRKT, ATP6V1E2, CCDC149, FGF1, FAM76B, PXK, GLMP, NSUN6, JAGN1, PDXDC1, BARX2, TAGLN, HLA-G, CDADC1, MAP3K8, ZNF286A, HINT1, DDT, GALNT18, MTG2, ARHGDIB, PRPF18, TMEM33, EIF4B, L3MBTL4, NUCB1, DENND2B, ABCC3, GSTA4, SLC35A3, NBPF3, MGMT, FHIP1A, PAAF1, CASP3, RARRES2, PHOSPHO2, HLA-B, TMEM165, CCDC125, CLSTN3, EIF3G, WDR19, OPTN, PLEKHG3, TBX18, CTSB, SETX, TBC1D31, RELCH, PCYT1A, INPP1, PTER, GPR155, DNM1L, IFI27L1, ZBTB7C, SLC39A13, ABCA10, AOPEP, ADIRF, TMED5, TTC3, TUSC3, PEX13, STYXL1, SEC61A1, KHNYN, MADD, PSME2, PRKAG1, LAMC1, NBPF8, SLC37A2, GSTO2, NT5C3B, RAD52, ULK4, CDK5RAP1, TOB2, ANKLE2, SRP14, MTHFR, PPT2, RAD51C, TOR1AIP1, RAB31, SDR42E1, LPXN, DDX43, NDUFB2, ST6GALNAC6, CDC42BPA, ZNF749, AKR1E2, MIPOL1, TMED10, WWP2, ECI2, EPDR1, LSM5, GCNT1, INTS8, CHPT1, ZBTB1, CYB5R2, ATP5MJ, MAP2K2, APBB3, TMTC1, SNRPG, ADGRG6, OARD1, ADAM15, DTX2, NIPA2, IGHMBP2, TIPIN, ASCC2, YWHAB, COX15, ZDHHC2, PIGP, CPED1, TRAPPC12, IP6K2, PALLD, MFAP3, AVL9, COX6C, GOLGA8H, TMTC3, ZNF559, COA8, DDX60, PMF1, NUP85, UPF3A, TRIM13, C9orf43, TADA2A, FN3KRP, ADNP, SLC38A12, JAZF1, TSC1, FHIP2A, SMC2, SPTAN1, MKX, KIAA1614, DGUOK, TNFSF4, ERGIC3, SPAG17, PLD1, AP4M1, FAAH, SLC7A8, TM9SF3, FBXO7, TMEM18, ARL17B, TENT4A, FAIM, GALT, SEC61G, ZNF839, GBP3, TSPAN9, DIS3, NAA38, NFE2L1, CCDC92, RFX7, COG6, RIC3, CDC26, RCC1L, RBM27, COX7A2L, NPHP3, FYN, COX16, TAPBPL, TTC19, SEC22C, NBPF26, CFI, SLC36A1, NDUFAF2, APTX, SLC16A4, AACS, MARVELD1, NEMP2, KRT8, TRIM4, PCGF3, FAM228B, POLM, ZNF266, PIGF, DCTN4, COG5, AKAP11, TMED4, P4HA1, TPR, MAPK12, RAF1, EIF3E, TIMMDC1, MPHOSPH9, BACH1, HSP90B1, WIPI1, NAIP, GFM1, SLC39A1, NPIPA1, ZNF439, RALY, CDK11A, MX1, FGF7, GLTP, CDC7, DNAJC24, ZNF761, CRYZ, ZNF496, IL1R1, CREB3L2, COBLL1, U2AF1L4, CYP4V2, DXO, PCNX4, SNX16, TNNI3K, FKBP5, RIMOC1, NPIPB5, COA1, RFX8, QTRT2, EYA4, PCM1, HNRNPR, PIGV, CNRIP1, GHITM, TOM1L2, KIAA0319L, MAN1B1, ZNF791, CCNL1, FLNB, MGLL, EFNA1, ATP8B3, MAN1A2, ERV3-1, SEC14L6, YTHDC2, DNAAF19, SSPN, VARS2, DARS2, RAB11FIP3, IFT74, GPANK1, SELENOO, MCOLN2, MTRR, GOLGA8A, ZNHIT1, HPS5, ZNF493, HIKESHI, LMNA, ITPR3, DDX6, PFAS, DYNC2H1, EARS2, CHFR, ELP1, BBS9, METTL25B, PARP2, DEAF1, CCDC158, ZFP64, TGFBR3, LTBP4, ZNF717, PDE1A, PATJ, ALKBH2, ST3GAL3, ANAPC13, NOB1, RAB2A, UTRN, BANF1, THYN1, DISP1, ATP5MC1, SLC30A6, SPART, RBIS, TAP2, ZNF708, DDX11, FAN1, PARL, RBM25, PFN2, NFE2L2, CLEC2D, TRMT10B, GEMIN6, NUCB2, ABCD4, MRPL44, IFT122, PPP1R21, ABRACL, RNASEH2C, HSPD1, ESYT2, ANKRD36B, ZMPSTE24, ELOC, SERGEF, ZNF816, SEZ6L2, FANCL, ARMC2, LRRC61, GPR137, BOD1L1, PIKFYVE, AP2A1, NRP1, ALDH1A2, ETNK1, PLEKHA1, LRRC1, CDKAL1, PRELID2, FKBP1B, RPS20, USP8, TPP2, HDAC3, PTTG1IP, CENPU, C6orf62, ZNF718, ERAP2, TBC1D1, PFKL, WASHC4, ARHGAP12, PAPSS2, CYP3A5, RPAIN, AEBP2, EEF1AKMT2, GSTT2B, ATF7IP2, BORCS5, LCMT1, DMXL1, ECH1, TREX1, IRAK4, HLA-F, ACOX3, LMF1, IFT140, ANKRD28, RSRC2, ZNF84, PGAP1, ITGAV, ESF1, PKN2, CUL4A, AGAP4, GSTT2, MLXIP, MAPDA, ZNF783, NUB1, CDYL, RNF185, WARS2, GLCE, SFMBT1, ZNF211, ABRAXAS1, SERPINB8, SREBF2, TAF2, BOK, SLC35A1, SYNJ2, CBY1, PRELID3B, ABTB1, RPE, CHI3L1, THRAP3, TGIF1, UBL7, NDUFS3, XRCC4, FPGT, TPK1, POLD3, CALU, MRPS28, CAPN3, DAB2, SLC26A4, EPHA3, ASAH2B, ZNF28, ZNF107, VEZF1, STON1, GOLGB1, PNKP, NUP43, NDUFA7, LARS1, RABL2B, SLC17A5, RMND1, TGFB1, RPL28, SUPT5H, NDUFS2, CTSZ, SLC35D2, TARS3, IFRD1, CEP290, ANKH, ETFDH, DZANK1, ZNF680, ZNF846, NHERF2, PKD2, SEMA3A, IFNAR2, PHTF1, AJUBA, CCDC32, RAB5A, SAMD9L, EFHB, AKAP3, ATXN3, SIRAL2, ARL16, ABCA9, TTLL5, RABGGTB, STPG1, EHBP1L1, SENP1, SGF29, FAM20C, BANK1, DDX49, RBM19, UCHL3, SPATA20, RHNO1, ACBD4, ALG8, ABHD12, HBP1, APOL2, ALKBH3, UBE2B, COL6A3, SIRPA, SLC1A5, HINFP, HSD17B4, LRRC27, IMMP2L, DMAC1, TMEM106C, ORMDL1, ELL2, ACOT7, CTBS, NAGA, CANX, FOXN3, TACC1, VNN2, RAP1GDS1, CEP104, SLC29A1, MRPL21, EIF3M, QTMAN, ZNF214, FAM120B, MDC1, INO80B, GGPS1, FEZ1, NACAD, PDE10A, PPA2, CCN6, PHACTR4, PAPSS1, CLK3, PARP11, EIF2A, RPP40, STK4, MYOF, FAM47E-STBD1, PDHX, SNX19, ACSL3, DMKN, XPNPEP3, KMT5A, TNFSF13, SNUPN, ZNF471, WWOX, PON3, FNIP2, MIEF1, ATP11A, CAMLG, ZNF19, ZBTB44, ZNF180, ANP32E, KIF13A, SNAP47, IFT57, RPL17-C18orf32, ASNS, TDRKH, ALOX12, USP14, CERS5, NDUFAF5, IRAK1BP1, GPAM, PTPN13, SLC6A16, UROS, TMEM218, UNC5C, XPO1, MAP4, MGST3, GABARAPL1, SLIRP, SCARB2, PIEZO2, RALGAPA1, TACC2, TMEM119, DYRK3, PPIL2, DSTN, MAMDC2, FRS2, PLA2G4A, DGLUCY, PRKRIP1, FLCN, RNF13, ZNF229, SYNRG, SLAIN2, AP3S1, MLST8, TPCN2, YAP1, PGPEP1, RNF144B, OSBPL6, MRE11, HEATR5A, DCPS, NDUFA3, ANAPC16, C2orf92, STX16, TM2D2, MSH3, CCDC57, RUBCNL, LYPLAL1, MAP2K3, TXNRD1, SCYL3, SPECC1L, PITRM1, COMT, SLC35D4, EIF6, CRMP1, HHIPL2, DRAM2, THOC5, HLA-DMA, CCDC117, CHAC2, SDC4, HLA-DPA1, POMZP3, ECT2L, AMTN, COX7A1, MRAS, GBP2, ECRG4, USP15, AP1M1, ZFYVE19, SPATS2L, LRRC37A2, PTGR2, DNALI1, MYSM1, SMAP1, CEP192, C19orf47, ZFAND1, M6PR, PSORS1C1, GNB5, METAP1, MRPS18C, FAM13C, PARP16, LENG8, SLC16A7, VPS53, ZNF232, ZNF397, GPNMB, TMEM254, EXOC7, AVPI1, KRIT1, GLDN, ZNF10, JKAMP, TMEM230, DCLRE1A, LIG4, DDX51, ICAM1, CGGBP1, SH3YL1, TMEM216, INPP5E, SLC35B3, BIVM, PPIL1, ZNF765, HPS1, NAB1, NPR2, DRC8, CBLB, PPIE, SETD9, RNF123, TFG, ZNF670, INTS12, DHX15, AKR1A1, GPATCH1, CYGB, TCFL5, ADSS1, HSD17B14, KTN1, TAF8, TRIP12, CPT2, NUP107, SP100, FYCO1, TPM1, TMEM68, KCNMA1, GALNT15, SULT1A2, ZNF160, RBKS, TBC1D2B, FIGNL1, MVP, TPM2, ARHGEF3, ARSJ, PPCDC, INTS4, G3BP1, PRKCE, GCDH, P2RY6, PDCD2, CDH13, CCDC14, PRKCSH, DMAC2L, CEP20, DPY19L1, TSFM, ZNF600, CTIF, ZNF91, CCDC68, SLC25A16, MGAT1, SMIM19, CC2D2A, ARSA, HACD4, DHRS4, ZWILCH, FKBP7, DET1, YBEY, IMPA1, ATP5PD, NAV2, MTHFSD, SLC35E2B, CD55, SF3B1, SYNE3, KANK2, ANKRD36C, ENOSF1, CES1, TRAF3IP2, DCLRE1C, RAD51B, CHEK2, OS9, ZNF254, ZBTB38, POM121C, TMEM184B, C1orf174, XRRA1, MRPL14, ANKRD26, MIS12, PLEKHM1, WDR76, RHOU, RNF6, NOLC1, ZNF552, LARP7, WDHD1, CNTROB, TBX15, GBGT1, SDCCAG8, MS4A7, HEATR1, POLR2J2, PSAT1, CFAP96, CEP120, LHFPL2, EIF2AK2, RFWD3, PLPP5, ERO1B, COX20, VPS28, SLC19A3, RBM23, PYGB, ARPC1B, DMPK, SUMF2, RABEP1, SNIP1, NAV1, FAP, ZNF610, ZNF738, PROCR, OPA1, MATN2, GTF3C2, TAF1A, ALS2, ZNF333, TRIQK, MTNAP1, EPS15, CFL1, OVCH1, AIRIM, UNC50, UBE2D3, THUMPD3, CEP57, ZNF260, PPIP5K2, SETD4, ATP5PF, TBC1D19, TMEM259, KLF3, CFAP263, KANSL2, AHCTF1, ATF1, ARL3, VWA5A, ALDH3A2, ZBED11, MROH8, MKLN1, ZNG1A, SRA1, WDR35, ZNF25, THEM4, TMEM14A, MBOAT1, PPIL3, PSMD9, PHLDB1, SLC38A9, PCOLCE2, MTIF2, UBE2F, TRPT1, RPS23, MRPL24, CARS2, ZNF45, SRRT, FAM114A2, STEAP3, SLC9D1, XAF1, TTLL3, SFT2D1, NUDCD2, DOCK7, SC5D, HEG1, ZNF605, RNF8, H6PD, NAA16, IKZF5, KLHDC4, SDHA, ACTN1, CTDSP2, COL15A1, HAUS2, AKAP13, TMBIM1, ABCC1, PNPLA6, RASSF8, UBAP2, ADPRHL1, PLXND1, WASHC2C, RFT1, OSCP1, CDC42, LRRC23, UQCC6, QSOX2, STX1A, GPBP1L1, CEP164, PTCH1, ELMOD2, WASHC2A, PDZD2, TATDN3, FBXL2, MTUS1, DPH7, CENPN, BTD, ACTR1A, ARL6IP6, SPG7, TMEM98, SEC24D, TMEM106B, SH2B1, RNF149, ZFC3H1, PGM2, CD151, FASTKD2, MBTPS1, FBXW7, TRAF1, HDHD2, MPDZ, DELE1, ECM2, SGO2, PFKM, YIF1B, BNIP2, SLC43A3, NPIPB2, SMG1, ORAI2, LRPPRC, AHNAK, PRRC2A, CHTF8, OSTF1, SERPINB6, MMAB, MAX, NQO1, DLG5, ARHGAP24, TACC3, SUCLG2, PLEKHB2, ZNF577, MPPE1, CEP126, MFN2, ZNF283, TMEM91, FUZ, ANXA1, WDR91, PAXIP1, COX14, DBF4B, MAP3K14, CCDC122, DPY19L4, CABCOCO1, GNPDA1, DENND3, PHF11, CCHCR1, ARIH2, NBPF11, SNRPA1, NPIPB13, DECR1, PARK7, ADSL, FECH, LEPR, CADPS2, NAE1, MEAK7, CTBP2, ZNF134, DYRK4, PDLIM7, GGCT, UQCC2, TMEM45A, WWTR1, TOX4, WDPCP, PXYLP1, NDUFB1, FRYL, MTHFD1L, SHTN1, PRKD3, PLA2G2A, TMEM175, EMC1, SMIM7, BAZ2B, CCDC80, BRK1, SYT17, U2SURP, MYOZ2, SEC14L1, ZNF85, PKIG, TRIM39, MED4, RRP15, RERG, MLF1, SLC39A14, STX2, ERP29, POLN, SLC25A37, NSUN4, AAMDC, ZNF429, RGS5, PGM3, PPIP5K1, TCEA3, ZNF37A, MATN3, ZNF567, MMS19, NAT9, SNX13, TANGO2, ETV6, TRIM2, NPC1, NBPF1, FLVCR1, CDC25B, PAM, CCPG1, MCM3, TIFA, CYTL1, COPS3, TPRA1, TTF2, NDE1, NEK3, CUEDC2, CDPF1, GPR84, DDB2, GSDMB, SHMT1, GSKIP, NLRP1, CSGALNACT2, CD22, ASCC1, CD300C, NTN4, ZNF875, GGCX, SMUG1, BCL10, NDUFAF6, HNRNPK, PRDM5, IL17RA, HSPG2, LYSMD4, RNF181, ESR1, CEBPZOS, FNDC4, PWWP3A, POP5, NOA1, PRKCD, KANSL1, RNH1, HECTD1, JMJD7-PLA2G4B, TFIP11, ULK3, MYH10, RPH3AL, FASTKD3, DEF8, LGALS3, PBRM1, IFI27, ATP5MK, SLC2A10, WFDC3, OMA1, FDPS, BRD9, SNX24, SAR1B, CYP2R1, DROSHA, TMEM116, GCH1, ATP10A, FAM32A, TYW3, KDM4C, IQUB, PSMB6, IFNAR2-IL10RB, FAM120AOS, ARFGAP3, TFRC, ACBD6, OCEL1, GPR135, TBCK, CENPQ, LMBR1L, MAN2B1, PTRH2, C2CD3, SELENOF, FPGT-TNNI3K, PIWIL4, ZNF141, LSG1, POGLUT1, ZDBF2, PRUNE2, CHSY1, MRM2, GEM, FAXDC2, PHRF1, AS3MT, SCRN2, CRLF1, ZBED8, KCTD9, GCC2, GPATCH2L, CCDC50, RPL31, BABAM1, LDAF1, R3HCC1L, CTNNBL1, PTK7, NT5C2, TMEM107, TAF1D, UAP1, MIER2, C9orf72, ATXN2L, PXDC1, NADSYN1, EVI5, ANXA4, ROCK2, CDC16, MPHOSPH8, GPR108, ZNF648, TULP4, ERMAP, COL16A1, UBAP1, CYSTM1, DTWD1, TGDS, KAT14, MYO5A, ZDHHC20, INPP4A, HOXA3, RPAP1, RNF14, TAP1, PARP9, TAF11, ZNF268, CRELD2, GSTM4, CENPP, SORBS2, WDR27, HLA-C, SERPINA5, DFFB, CFAP69, COG4, AZIN2, UMAD1, RPS24, CD82, FLOT1
